Gene lists read by software from the paper's tables and supplementary files (Rummagene). Names were converted to human gene symbols, whatever the organism studied; row order is not kept.

Genes (13): CASP8, BAX, ACAN, COL2A1, BCL2, CASP3, COL1A2, BGLAP, SOX9, CASP9, SPP1, ACTB, RUNX2
Column: sciadv.adk6084_sm.pdf-3-Gene

Paper: PMC10923500
